Paper: PMC7093338
Gene lists read by software from the paper's tables and supplementary files (Rummagene). Names were converted to human gene symbols, whatever the organism studied; row order is not kept.

Column: 13238_2020_691_MOESM2_ESM.xlsx-Table_S10-Supplementary_Table_10_The_genetic_alternation_CNV_and_mutation_rate_of_34_most_frequently_mutated_genes_in_SRCC_in_different_CRC_subtypes
Caption: Supplementary material 2 (XLSX 8494 kb)
Genes (32): C8orf34, RNF43, TP53, TRPV5, NWD1, MUC20, PEAR1, PRDM15, KRTAP4-9, OBSCN, PDZD2, ABCA13, PCDH17, COL4A1, COL15A1, SMAD4, PCDHGA8, MAP2, MYO9B, MUC16, PCDH7, KLHL34, NCOR2, TTN, DNAH5, ABL1, NRXN1, KMT2D, AHNAK2, CACNA1E, GC, SACS
